Gene lists read by software from the paper's tables and supplementary files (Rummagene). Names were converted to human gene symbols, whatever the organism studied; row order is not kept.

Genes (95): AKT3 APC AR ARFRP1 ARID1A ASXL1 ATRX BCL2L1 BRAF BRCA2 BRD4 CCND1 CCNE1 CDH1 CDK12 CDK4 CDKN1A CDKN2A CHEK2 CIC CREBBP CTNNB1 CYP17A1 DDR2 DNMT3A EGFR EPHB1 ERBB2 ETV6 FANCL FAS FBXW7 FGF19 FGF3 FGF4 FGFR1 FLCN GATA4 GATA6 GID4 GNAS GRM3 HGF HRAS IKBKE IRS2 KDM5C KDM6A KDR KEL KIT KRAS LYN MAP3K1 MCL1 MDM2 MDM4 MLH1 MSH2 MSH3 MSH6 MYC NF1 NOTCH3 NSD2 NSD3 NTRK1 PBRM1 PDGFRA PIK3C2B PIK3CA PIK3R1 PIM1 PRKCI PRKN PTEN RAD21 RAD54L RAF1 RB1 RNF43 ROS1 RPTOR SDHA SF3B1 SMAD2 SPEN SPOP STAT3 TET2 TGFBR2 TP53 VEGFA ZNF217 ZNF703
Column: PROS-85-1134-s001.docx-0-Gene_names

Paper: PMC12278702
